Paper: PMC8874718
Source: Rummagene, which extracts columns of genes from supplementary tables. Genes are given as human symbols even where the study used another organism, and not in the table's order.

Column: pharmaceutics-14-00410.nxml--Runs
Caption: 4 °C for further evaluation. The detailed composition of EH-loaded emulsomes is shown in **Table 2**  Experimental runs, independent and dependent variables of the 23 full factorial experimental designs of EH-loaded emulsomesPC: CA Molar RatioF1F2F3F4F5F6F7F8F9F10F11
Genes (9): F5 F10 F7 F8 F11 F3 F2 ATP5PF F9
